Paper: PMC9871362
Gene lists read by software from the paper's tables and supplementary files (Rummagene). Names were converted to human gene symbols, whatever the organism studied; row order is not kept.

Column: fphar-13-962850.nxml--Gene_symbol
Caption: 206 potential targets for anemia, of which 19 appear in the KEGG pathways (See **Table 6**)  Details of 19 potential candidate targetsAchEAKR1B1ALDH2ALDH3A1CALM1CATCYP1A1CYP1A2MAOAMAOBNOS2NOS3ODC1PIK3CDPLA2G2APLA2G4APRKCAPRKCBPTEN
Genes (18): AKR1B1, ALDH2, ALDH3A1, CALM1, CAT, CYP1A1, CYP1A2, MAOA, MAOB, NOS2, NOS3, ODC1, PIK3CD, PLA2G2A, PLA2G4A, PRKCA, PRKCB, PTEN
